Source: Rummagene, which extracts columns of genes from supplementary tables. Genes are given as human symbols even where the study used another organism, and not in the table's order.

Genes (24): IMPA1, ADRA2A, CA4, GSTP1, HRH4, SIGMAR1, CA2, HTR6, KCNH2, MCHR1, CALY, SLC18A2, GSK3B, DRD4, S100A4, ADRB1, TNNC1, CA3, ADRB2, CALM1, HRH1, SMPD1, HTR3A, IMPA2
Column: 31_396.nxml-Supplementary_Table_3-Gene; 31_396.nxml-Supplementary_Table_3-ID; 31_396.nxml-Supplementary_Table_11-Gene

Genes (36): AR, S100A4, ADRA1D, KCNH2, IMPA2, DRD5, DRD4, OPRD1, SIGMAR1, HTR6, ADRA2C, ADRA2B, DRD2, HRH3, ADRA1A, HTR5A, GSTP1, CA3, GSK3B, IMPA1, HRH1, ADRB1, GRIN2B, DRD1, HTR1A, ADRA2A, HTR2A, CALY, HTR1D, SMPD1, OPRK1, HTR2B, CA4, HTR2C, OPRM1, HTR7
Column: 31_396.nxml-Supplementary_Table_4-Gene

Genes (21): ADRB2, CA4, MCHR1, HTR3A, SIGMAR1, CA3, HRH4, ADRA2A, CALY, CA2, ADRB1, IMPA1, DRD4, TNNC1, GSK3B, S100A4, IMPA2, GSTP1, CALM1, SMPD1, HRH1
Column: 31_396.nxml-Supplementary_Table_5-Gene; 31_396.nxml-Supplementary_Table_6-Gene; 31_396.nxml-Supplementary_Table_7-Gene

Genes (22): ADRA2C, DRD1, GSK3B, OPRK1, DRD4, ADRA2A, CA4, ADRB1, HTR1D, GSTP1, IMPA2, HRH1, S100A4, KCNH2, OPRM1, HTR1A, ADRA1D, IMPA1, CHRM3, SMPD1, SIGMAR1, DRD2
Column: 31_396.nxml-Supplementary_Table_8-Gene; 31_396.nxml-Supplementary_Table_9-Gene; 31_396.nxml-Supplementary_Table_10-Gene

Genes (6): SLC18A2, ADRB1, MCHR1, TNNC1, CA2, HTR6
Column: 31_396.nxml-Table_3-Gene

Genes (37): ADRB1, HTR1D, GSTP1, HTR1A, HTR6, OPRK1, SIGMAR1, ADRA2A, HTR2C, ADRA2C, GRIN2B, OPRD1, DRD1, HTR2B, KCNH2, S100A4, ADRA2B, HRH3, CHRM5, IMPA1, SMPD1, CA4, HTR7, MCHR1, DRD5, DRD2, GSK3B, DRD4, OPRM1, ADRA1A, CHRM2, CA3, HTR5A, IMPA2, ADRA1D, CHRM3, HRH1
Column: 31_396.nxml-Supplementary_Table_12-Gene

Paper: PMC10999720
